Paper: PMC11889183
Gene lists read by software from the paper's tables and supplementary files (Rummagene). Names were converted to human gene symbols, whatever the organism studied; row order is not kept.

Column: 41467_2025_57632_MOESM6_ESM.xlsx-Fig_2j-FC_3m_NL; 41467_2025_57632_MOESM6_ESM.xlsx-Fig_2j-log_trans; 41467_2025_57632_MOESM6_ESM.xlsx-Fig_3l-FC; 41467_2025_57632_MOESM6_ESM.xlsx-Fig_3l-log_trans; 41467_2025_57632_MOESM6_ESM.xlsx-Fig_4u-FC_3m_NL
Genes (25): CCL11 CCL2 CCL3 CCL4 CCL5 CSF1 CSF2 CSF3 CXCL10 CXCL2 CXCL5 CXCL9 IL10 IL13 IL15 IL17A IL2 IL3 IL4 IL5 IL6 IL7 IL9 LIF VEGFA

Column: 41467_2025_57632_MOESM6_ESM.xlsx-Fig_4u-Unnamed_3; 41467_2025_57632_MOESM6_ESM.xlsx-Fig_4u-Unnamed_11
Genes (26): CCL11 CCL2 CCL3 CCL4 CCL5 CSF1 CSF2 CSF3 CXCL1 CXCL10 CXCL2 CXCL5 CXCL9 IL10 IL13 IL15 IL17A IL2 IL3 IL4 IL5 IL6 IL7 IL9 LIF VEGFA
